Paper: PMC7582784
Source: Rummagene, which extracts columns of genes from supplementary tables. Genes are given as human symbols even where the study used another organism, and not in the table's order.

Column: sensors-20-05522.nxml--Unnamed_0
Caption: experimental verification, a group of fiber Bragg gratings with different spectral characteristics was fabricated. **Table 2**  Parameters of fiber Bragg gratings fabricated for analysisFBG1FBG2FBG3FBG4FBG5
Genes (5): FBXO44, FBXO17, FBXO2, FBXO6, FBXO27
